Paper: PMC5342040 (part 2 of 6)
Source: Rummagene, which extracts columns of genes from supplementary tables. Genes are given as human symbols even where the study used another organism, and not in the table's order.

Column: oncotarget-07-74120-s005.xlsx-Sheet1-Unnamed_3; oncotarget-07-74120-s006.xlsx-Sheet1-2_1; oncotarget-07-74120-s006.xlsx-Stage-Specific-Unnamed_1
Caption: 4 modules were significant to morula/blastocyst (Figure 2B, Supplementary Figure S1 and Supplementary Table S3-**S4**)
Genes (1521): USB1, UTP3, SEC23A, IKZF3, KMT2C, ZSCAN21, LZTR1, TMEM220, AFG2A, ZNF146, TSPAN32, RPS15, CALHM2, TBXA2R, IRAG2, ATRN, CNDP2, MPL, BDH2, RBM47, PFDN5, UROS, AMIGO1, GIT2, TSPAN6, BCAT2, PPP6R3, H1-10, C1QTNF5, ESRP2, NEDD1, MED20, SRA1, BMPER, CBR3, AIM2, MAEA, E2F8, FRMD4A, LYPLA1, PAFAH1B2, SLC30A2, DHDH, CHCHD5, PPP1R21, CPN1, GALNT17, LNPK, EIF3L, RPL4, RPL37A, MAGT1, PPIP5K1, POP4, PLEK2, PHF13, TLN1, LRRC70, EMC4, MRPL50, FGF8, CRTC2, MRPL32, ENTPD1, ZBTB43, FMO1, CDK11B, PSMB6, XYLB, HOXA9, SSBP3, TFB1M, KIAA0586, PAEP, CRX, CAPN3, INTS12, DDO, FETUB, TRPC4, FADS6, GSK3A, AGPS, IL21, SH3GL2, CCNQ, HEBP1, PAK4, CD99, CPXM2, FKBPL, KLHL12, SSB, IKBKE, GID4, KAT6A, ENDOG, KCNA3, GJB2, AFG1L, IL1R2, CHMP4A, GSTM1, GOLGB1, HSPH1, ERMP1, ATF6B, MAP2K2, SLC19A3, PSMC5, P4HA3, CASP1, NLRP5, ZSCAN26, PGM5, SRPK1, RAB22A, GTF2A1, OSGIN1, PSMD11, AP4B1, IER3, UQCRFS1, EXOSC3, SYTL4, SLAIN1, TAFA5, COA3, ICOSLG, EPB41L1, HDAC11, MBLAC1, KAT8, UBR1, BEX5, CSNK1G2, UBFD1, RWDD2A, AMPD2, CAPN8, CREBL2, ERLIN2, TMX1, FBXW11, CIRSR, ROR2, RPS27A, IMMT, RELA, ELF1, CNOT6L, RAF1, TAL1, ATG7, SLC25A51, MANEA, PILRA, OGA, TLR6, PSTPIP1, SLC28A3, P2RX2, HAS2, CRNKL1, RTF1, TRAF7, SDHAF3, PARPBP, CRYBA1, UBALD1, TNK1, ASH2L, TRIM45, P3H4, AHSA1, TBL2, BMP15, CXCL17, CHD5, CDK7, ROBO1, BMP2, UBE2J1, PQBP1, GPR173, PLCB4, SCRN3, FKBP5, VRK1, PLEKHB1, PKIG, S100A10, THUMPD3, IL6, TNRC6B, UBALD2, DENND6B, ZNF567, TMEM119, TSHR, PRKAA1, ARHGAP32, CCDC90B, RPL29, RANBP9, ZNF593, ISCA2, GFI1B, KHNYN, ELAPOR2, POU1F1, TEP1, RIOX1, DNMT1, TMEM41A, MARK3, DERL3, REG3A, AAMDC, MRPL10, KCTD1, CSNK1G3, PER2, PLIN1, NCSTN, HMMR, FCGRT, CHAC2, ZNF213, PLEKHO2, TRIP10, FTCD, OSBPL11, NPR3, EFEMP1, CCDC3, TPM1, ATP13A2, SP3, IGFBP1, NSMF, PRPF3, RAB6B, LYSET, POLR3GL, IL20RA, TPCN1, TIMM17B, SLC25A3, ACOT9, NEK9, PRKRA, TOR1AIP1, CPNE6, RGL2, MTMR3, TMEM38B, PTS, KLC4, CALML4, MKI67, CAND2, RPS9, PLCH2, PRRC1, UBASH3B, SLC5A1, ARFRP1, MCOLN3, ATP2B4, MED24, SPIN1, FYN, PITRM1, NOX4, GCNT3, MYOZ2, CMTR2, MDP1, SAT2, RTKN, PCIF1, CRYGB, DUSP10, GATA5, UTP15, SLC71A2, CXCL14, EPAS1, MYL1, PLRG1, FARSA, PPM1A, MRC1, FAM114A1, SLC2A8, TRIM25, PPM1D, HSPA5, PYGO2, DRC8, GTF2A2, HMBS, SOST, PMP22, STK36, UBE2S, USP34, IL2RA, CHRNA6, CYB5B, FAR2, ABCC10, KALRN, NDRG1, BRMS1, BCR, TRIM3, DYNLT1, KDR, CSH2, MPZL1, FOXP2, TNRC6C, EEPD1, RYR1, KIAA0753, LEO1, UBLCP1, MAGED2, TSPAN17, HHEX, RPL21, AARS2, WDR83OS, ZNF706, GARNL3, LSM6, P4HA1, CAPN7, RPL23, CSNK1E, WDR90, RHOJ, BICRA, FADS1, FGG, NCALD, DMTF1, VPS33B, HIPK2, SLC2A4RG, CUX2, ATP5F1B, ROCK2, NHLRC2, MRTFA, FAIM2, SH2D2A, RBM12B, UFSP2, ZNF184, PACRGL, PTK7, CLDN16, U2AF1, FBP2, ADH1C, UPK3B, SHISA4, DPP10, HNRNPC, UTRN, ECI1, ZNF48, DCAF12, PLEKHA4, GALNT14, MLST8, BECN1, USP21, TSLIG1, TMEM100, BLK, ALG13, COX4I1, DCTN2, E2F4, SACK1G, GHITM, GPATCH2, SOS2, HDAC9, TMEM138, SLC6A9, CXCL10, NAXE, TMEM59, MLXIP, CXCR5, ENPP4, AOAH, DRD5, PKD2, SOHLH1, SLAMF8, ZNF652, CCNB2, EIF4E2, ARMC12, CD80, FBXO40, TUBGCP5, KIAA0930, MXD1, GOT1, POLA2, SLC7A6OS, DGKZ, RUBCNL, MED30, CARD9, TM4SF4, CYTL1, CEP250, MYBPC3, MCM9, COG1, BRD4, CASP8AP2, NTRK2, HYOU1, KLF11, PID1, SUPT3H, ENOPH1, ELOVL6, LMTK1, ATAD2, FBXL15, TAX1BP1, BCHE, TG, SLC38A2, SEC16B, EYA2, FAM131A, SMARCA2, ARID2, PDLIM5, WDR26, OCSTAMP, ICOS, ATP5PD, MTBP, PARVG, FER, CPEB4, HHIP, TMEM120B, FBXO25, MAP2, IGK, MTFR1, VAMP8, LPAR1, PHB1, SIRAL1, VLDLR, CAPN10, TIMP2, NGF, NCF2, M1AP, HNRNPL, HACD1, C2CD2L, KCTD9, PPP1R15A, BARX2, ERAP2, MON1A, ACAP1, MRPL21, AGGF1, STEAP2, COX5B, HDAC1, CFL2, USP25, BOLA2B, EPHA7, RPL24, GNB5, RDX, PGAP1, SSX2IP, NRCAM, CNNM2, ZNF569, SMDT1, FANCG, TRAM2, SASH3, ZBED5, CRY2, EXOSC6, SRPX, RASA2, GFOD2, ATXN2L, MRPS22, PAFAH1B3, TACC2, TNFRSF25, PMAIP1, OLFML1, HTR1B, AP3S1, RCC2, RGS16, CNKSR3, KIR2DL5A, PHF19, ESF1, EPHA2, COL22A1, TMCO1, BAP1, RNF214, GHR, VSIG1, CD72, NDRG4, UBR7, PLEKHG1, MCM2, IFT38, EVA1C, RPS11, LRRFIP1, EIF4H, TBC1D4, RESP18, NDUFC2, MZT1, PDCL, UCP3, HLF, LNX2, ELOVL4, EFNA1, DDX55, LDOC1, DHX9, SMTN, NPTX2, CENPF, FHAD1, IQCE, ANKRD1, SMG6, SF3B4, ANK1, HMG20B, DLC1, F13B, IDUA, DARS2, SLC35A5, PPP1R7, FAM20C, TNNI3, FGFRL1, TVP23B, KCNJ15, HSPBAP1, ZNF618, BTN3A3, TNP1, CHMP7, RPL14, KIF3A, MECR, COL24A1, EGR1, ELMO2, COA1, F13A1, MGARP, GDE1, ERP27, GPRC5A, GPRC5C, RPS8, TCF4, MT3, PRCP, YAF2, DTX1, CLEC4G, ADTRP, ALDH1A1, CABP5, MRPL48, PHF3, EEF1B2, MRPL19, EXOC3L1, SEZ6, SLC16A3, IL10RB, RGN, SGCE, NFATC3, KAT2A, ZBTB22, UNG, NECAB2, WDR45, SRP9, OTULIN, FAM81A, ALG10, SERINC2, TBX19, PCK1, ENY2, SLC13A4, DOP1B, CHST2, PLPP6, RERE, SPG21, ADCY8, SNX1, TPRN, CUBN, MIA, ACSM2A, EEF2K, ING4, EPB41L2, GAS2, SLC25A16, SFRP2, GSTZ1, AQP3, PPP1R3D, LRRC20, INTS14, TANC1, SLC25A1, HEXD, RPS16, MTA1, TIMM44, NABP1, PDCL3, GGT6, DUS2, BEX2, APOBEC2, INTS3, TRAFD1, CHD9, RBM6, CCAR1, RPL8, ZNF235, HNRNPDL, GGA1, EEFSEC, LY75, DNAJC7, SNX11, TM4SF20, RBFOX2, ETFB, SZT2, GABRG2, VAV2, CCL28, ACSM5, ECH1, LZTS3, TOMM5, BMP5, ANKRD40, PPOX, HSD17B2, RB1, HMOX2, NIBAN2, CLASRP, VWCE, MRPS18A, COLEC12, ZBTB17, MYOC, DEDD2, GPR161, STATH, TMEM115, FN3K, PHKA2, SMTNL2, HMGXB4, CPB1, GALT, RBM17, GLRX5, ABAT, UBE3B, L1CAM, PODXL, FOXA1, RANBP2, IKZF2, TUFT1, RNASE1, SDHB, MLKL, CENPP, SPG7, MAFK, TTLL5, PLG, SRPK2, ZNF22, RASGEF1B, TUBGCP2, NUPR2, ABLIM3, WTAP, ROMO1, CRKL, TMEM127, CRABP2, TSKU, COMMD9, STRN, BAG1, XPOT, ACTR8, PLCL2, HNRNPA0, UPF3A, CDH1, LARS1, NPEPL1, SYNGR1, TESC, MBNL2, PDCD2L, SPAG6, CLINT1, MIOX, NUP43, NUP155, GNAO1, ZNF613, RARRES1, ANKMY2, GZF1, MEF2A, PPP1R3F, ARID1A, NUDT2, PPFIA1, EXOC3L4, KCTD15, MED1, QSOX2, LINGO2, PSMB2, MR1, JAML, CSF3, RAB40B, ACACA, EXOSC4, UBE2A, RASL12, NEIL2, ABRA, INPP5D, ADGRL2, TTLL12, MAP4K1, SYT9, RACK1, RHNO1, SELENBP1, IFIT2, PRRT1, LY9, RPS29, METTL14, OTUB1, CLTC, WASF1, USE1, WDR87, TPD52L2, CXCL16, ARHGAP29, BPHL, CADM1, ADD1, ZNF529, WASF2, SLC9A6, MAP4K3, FBXO9, FSD1, PBX1, CCL27, TADA2B, ADCK1, TTC9C, CCNO, PPARG, FOXO1, NUP160, CAPN15, ZER1, GAMT, PCSK7, ARL6IP4, COBL, NKIRAS2, ZNF771, MRPS14, FUNDC2, PEBP1, CIZ1, ZNF354A, INTS9, PSMF1, RAB9A, PRODH, SOD1, PHLDB1, ERAS, CAPN13, PIF1, UQCRB, ZNF584, P2RY13, MAP6D1, RPIA, MARCO, TNRC18, SNRNP40, TIE1, RAB28, TRNT1, FCGBP, JPT1, UBQLN4, TAPBP, RFX5, MALT1, CENPI, CA5B, TSPAN7, RTTN, CKS1B, GOLGA7B, COQ5, OSTC, STRN3, KLHL23, MS4A1, DHRS7, SERINC1, PIBF1, PSME2, NEO1, EIPR1, LPCAT2, VTI1A, EPB42, IPO7, CCDC158, TREML2, RALGAPA2, CRYZ, MICU2, AP5Z1, EMP3, RPL17, ARID5B, PPIH, LIPE, SFXN3, SCG3, CYP2B6, MLXIPL, ISM1, KBTBD6, COL4A4, CBX3, SLC22A5, P4HB, GDI1, GTF2H5, KYNU, IRF5, DCP1B, LRRN4CL, RCAN3, HEATR5A, TDP2, FAM76B, NVL, PSMD8, OIP5, CLEC2D, ANKRD34A, CIT, SLCO3A1, BNIP3, CNTROB, RIT1, COTL1, CHCHD2, MAP3K14, WDPCP, LAPTM4B, PPP1R18, GFAP, AGPAT2, BRAF, NFIC, ZBTB1, SLC39A12, MXD3, USP6NL, IRF8, GRK3, ANKRD28, ATP6V0E1, ATP5F1C, MBOAT7, CPSF1, PIWIL4, ELL, TLR3, SETD3, WRNIP1, NRBP1, TCP11L1, HOGA1, NUP54, CDC42EP3, CIAO3, ALG9, NAT9, TEX14, EXOC3L2, VARS1, KCNH1, RGS12, GTPBP2, PLK5, HACD4, P3H1, RPS14, CISD1, POGZ, ABHD17C, MRPL23, NKG7, HEATR5B, ZRSR2, TSPAN5, HNF1B, UQCR10, GP2, IGF2BP3, AP3B2, HHAT, ASF1A, DEF8, GPX4, WDR44, ASXL1, TP53, ORC3, TRMT61A, SLC48A1, PPP1R14D, TNNT2, RELCH, GNGT2, SPRED1, ABCG2, MISP, PDZK1IP1, IDH3A, IL20RB, ARFGEF1, ABCG4, GJC1, CDK4, HNRNPH3, ZNF800, DENND2D, OSBPL10, MRPL11, FIBP, ZBTB16, MRPL34, RBL2, PLK3, OOEP, CENPB, LETMD1, PTGS1, ZC3H7A, RALB, SNRK, ARL2BP, PINK1, CRHBP, CLGN, RARS2, PPP2R5D, MYBL1, ZYG11B, GDPD1, CDC42EP4, TMCC1, MXRA8, SAYSD1, LARP1, GCSH, SH2D3A, MRPS10, PHPT1, TMEM234, SULT1A1, CHAF1B, SPRYD7, NAV3, ZNF462, BET1L, DMGDH, ACOT7, GRAMD2B, MOB1B, RMDN3, RPS27, PLCB3, SPNS3, ODAD1, CADPS, CBLB, CAMSAP2, SLF1, GLIS2, ALG6, UBN2, DUSP28, FBXO32, FBXL5, NUP35, STXBP3, DCAF10, TAF2, NOP53, FGD5, ZNF470, RBM28, COPA, SBDS, ANTXR2, ELP3, CEP76, PPM1K, KIF3B, ERCC3, APP, DNAH11, CELF1, ERP29, MAP1B, BRD3, MYF6, KCNE1, TIPIN, TNNT3, RNF123, KATNB1, ANK2, REM1, COPS3, PARP8, POLR2L, COQ8A, NAF1, KLF5, RPL3, NAB1, UBAP2L, ALDOA, GUK1, DHX35, MFAP5, PAOX, EPB41L5, BAALC, CORO1B, SLC10A1, CLDN6, ZCCHC7, TAF12, ZNF398, BCAP31, DUOXA2, PABPC4, DTYMK, NACAD, CNN3, SLC2A5, LRRC3, PIGW, EMC7, RAC1, GZMB, RETSAT, ATP9B, BCAS3, GOSR2, ROBO2, HAUS8, AURKAIP1, FLCN, CUL3, CCL25, APOLD1, NR3C2, TRMT2A, SLC46A1, GPALPP1, PNMA2, SCAMP4, USP7, RAB3C, RAMP1, PKDCC, FLT4, IGSF23, TEKT1, ZDHHC4, FGFR1, NSUN7, SDHD, SLAMF6, SLC22A17, PSMB8, YWHAQ, SLPI, INTS1, STX16, CLCA1, PKP2, MRPS25, COL15A1, CEP290, PPP2R1A, CHST10, HERC3, CHST7, ZGPAT, MEGF8, MSH5, KIF24, ATP10B, RPL18, CLEC6A, SLC35A1, RSPH9, GNPDA2, TLCD5, GINS4, NRIP3, MNAT1, VPS26B, TYMS, PPP1R13B, EFHC1, PLXND1, OBI1, PPARD, SUPT5H, OXLD1, ABHD14B, FAM149A, PLBD1, CNEP1R1, RRM2B, METTL13, HSPA9, CA3, MOGS, ARV1, CDK16, ORC4, MTFMT, ST6GALNAC6, DCTPP1, FBXO15, CHAC1, KANK1, ZNF35, YBEY, TXNDC11, SQOR, MGST1, MRPL27, ZNF7, SMC1A, LDHB, PGGT1B, ZNF549, DARS1, PRKAG2, MAGI2, PITPNA, MRPL36, HCFC1, ATP2A2, CPA1, RANBP1, PRSS35, LIMK2, TECPR1, NR4A2, ETV1, PMCH, CARMIL2, NBL1, CRIM1, SLC39A4, CSPP1, NAA15, AFP, PNMT, CDC5L, SUGP2, ORC6, AGMAT, MCTP2, SMIM7, CENPO, NDUFV1, ABTB3, LAPTM4A, SSR3, SERAC1, COX7B, PPP2CA, TM2D3, OXTR, RABGAP1L, RPL10, ALG3, ENTREP3, XDH, FANCI, TET2, AARS1, MST1, IL33, PWP1, PPIA, CFAP70, DUSP26, CBLN4, ABI3BP, FUZ, RPS20, FAM3C, ADAM23, HYAL2, MAT1A, BLOC1S5, CYP2U1, MOCS2, CCDC14, TRB, REPS2, PHACTR4, PARM1, SP1, NXPH1, H3-3B, SULT2B1, CHKA, AKR1B1, EGF, MZB1, PPIL2, HAO1, SREK1IP1, CLP1, LBH, ELP4, MGME1, TMEM68, GGT7, EXPH5, RPL9, PI4K2A, PIK3R5, LAMTOR4, PIN4, PSME1, HES1, TSPYL4, DGKB, RPGRIP1, SEC11C, BORA, MAP3K3, NME9, SIGLEC10, TELO2, SETDB1, ASMTL, CNTLN, TMBIM6, IP6K1, AKAP10, NCAN, PCK2, TBC1D10C, MYF5, ZDHHC1, EXOC1, RPS5, PRELID3B, DRAM1, HCRT, HOOK1, CACNA2D1, TRUB2, CCDC66, NFIL3, MRAP, ZBTB8B, HSPD1, TRAPPC8, PXMP2, TMEM126A, MAT2B, CFAP97, TEX261, BMP1, FGF12, HAPLN1, RMDN2, TRIB1, NRN1, NUP133, EBF1, CRTAC1, MS4A18, CNGA3, HSDL2, PIK3R2, TSPAN11, POFUT1, PGLS, FBXW12, RBM39, FASTK, BRD9, L3MBTL2, ARHGEF3, WWP2, RAB18, CDC16, ANKRA2, ADO, ZBTB44, ACSF3, DTNBP1, YIPF3, EIF1, SLC31A2, GJB5, PGF, FUT1, FGFBP1, RHBDF2, ZC3H13, MTHFS, GOLGA4, SLC75A1, CLEC4E, ANKS6, GJD2, MYO19, IL6R, TRPC5, SLC23A3, FRMD5, ACER3, ARHGAP42, KRT3, PCNA, PLN, SCG5, RPL22L1, PLEKHG2, YIPF5, PSMB7, EIF2S3, BRD7, TIMM8B, NTN4, CKAP5, RP2, PCGF6, LTV1, STYX, TTLL1, PPP4R2, NRXN2, ORMDL3, MICU3, MVP, SNRNP27, PDGFB, CAPNS1, FARS2, ARNT2, RSAD1, TPGS2, SLC43A1, FLOT2, KRT5, GALE, PLSCR4, SERPINB8, UBE2L6, EIF3K, CDCA3, COL1A1, MIP, DDX50, CLPX, TSEN34, USP20, SPTLC2, MTMR2, LFNG, GLUL, NCOA2, RADIL, MSANTD2, SERBP1, TRPA1, RPL11, PYGL, RABGAP1, LZIC, SUSD3, BAHD1, DHRS11, CHRNA1, B4GALT6, PLAT, SLC30A5, CP, RASSF7, RAD51B, ABCD4, TMEM178A, ANXA5, DMAC2, DHX58, DENND4A, DRC7, BOLA1, DDX1, ADCY7, OLFM4, FUT9, SYMPK, DDX59, RRAGD, RIC1, RASSF3, ADCY2, PMS1, IL18BP, CD83, BAIAP2L2, PMPCA, ZNF688, TMEM219, SYNRG, PDE6C, TMEM176B, COQ8B, ZNF200, SMC2, CYP4B1, CYP4F2, ACADSB, COA5, AP2A1, VKORC1L1, RNF149, IL17RB, STK16

Column: oncotarget-07-74120-s005.xlsx-Sheet1-Unnamed_4; oncotarget-07-74120-s006.xlsx-Sheet1-3_1
Caption: 4 modules were significant to morula/blastocyst (Figure 2B, Supplementary Figure S1 and Supplementary Table S3-**S4**)
Genes (861): SCNN1B, ATP1B2, DCT, TXNRD2, HOXB7, MEN1, CES2, ALDH3A1, NHERF4, COL13A1, SGK3, CCDC149, CACNA1A, AIFM2, GRIK5, TESPA1, DOK2, SLC5A2, SMG1, CLEC11A, KIR2DS1, ZNRF1, ENTPD2, SLC22A6, KCNJ16, ADCYAP1R1, LDB1, TRPV2, SLF2, CPLX2, RCL1, NRIP2, SLC25A29, AQP1, BEND5, PRM2, GNLY, ST3GAL5, VIL1, ARSK, WDR5B, RGSL1, PIK3R6, IL21R, SIX1, ALPL, ADRB3, ANKRD33, NTRK3, FGF13, STX6, LPAR5, ITIH1, KLHL29, P3H2, ITGB1BP2, SLC12A1, KCNF1, ISLR, SLC38A3, CLRN3, DLK1, GPX2, IL36A, PAX8, P2RX5, CACNG6, FOSL2, TPCN2, TMEM130, ADAM2, WDR24, LEP, COXFA4L2, MYL3, CYP2E1, TRA, CSPG4, UBE2D4, FIGNL1, ACVRL1, PTPRU, RGS9BP, SEL1L, RSAD2, TSHZ2, RPS12, NFKBIZ, SYNGAP1, PADI1, CACNA1B, SAG, AVPR1A, GUCY2D, STMN4, GATAD2A, STARD13, FOXS1, JUND, REG4, HSPA12B, LRRC41, CCL21, PSMB10, CIDEC, SNAI2, KCNB2, ASB15, NUP210, APOA4, TSPOAP1, FXYD2, SERPINB2, COL6A3, KIF5C, LHB, RPL3L, EHD2, KRT79, INO80B, CCDC61, CNR1, COL2A1, TNS1, HIRA, RUSC2, NPBWR2, AQP9, PI16, RPS6KL1, PPP6R2, ETFRF1, SERHL2, FGF1, GNRHR, NPHP4, IL4, TNNT1, COX6A2, MRPS34, APCDD1, KNTC1, ANPEP, RHO, PLB1, PRAF2, EEF1A2, YTHDC2, AMBN, PCSK1N, SP140, ITIH3, ITGA3, ALDH1B1, GNAT1, FABP1, TMEM184A, MC2R, CYP7A1, CTRC, LRRC71, PI15, KRT76, FES, QRFP, CAPN6, AKAP3, EGFL7, GPR35, CACNA1H, LRP8, RPUSD1, PLIN5, SH2D6, CAMTA2, OMG, GSG1L, PACC1, MEGF11, EMILIN1, HERC6, CEP350, CACNA1S, RELB, FGFR3, MOCS1, F12, FHL3, ADAMTS8, PLEKHN1, TARBP2, VIPR2, OR10G2, SLC22A7, ART4, COL6A1, KIR3DL1, XKR8, TBXAS1, BFSP2, CCDC88B, PIK3IP1, DBH, PLA2G2A, SRPK3, CX3CL1, IVNS1ABP, ADRA2C, RBP3, TBC1D30, TRIM9, CD79A, FOXK1, SLCO2B1, OBSCN, UGT3A2, APBA2, SLC1A4, SCARA3, PDE2A, BPIFC, FAM162B, TFF2, FFAR3, MUC1, CD84, PRKCB, TENM1, HAS3, RERG, NCR3, TGM3, ABCC6, CPNE7, PRKAR1B, XPNPEP2, LIM2, SPTBN1, MYMK, NXPH3, ALOX15, SLC5A10, AMELY, CXCR2, GJB1, HYAL3, CXCR3, APOA2, NOS3, CRYBA4, CYP2C19, CHMP4C, MMP16, SVOP, GAST, CA5A, CYP1A2, APLN, VWF, STAB2, ASB2, MRPL24, LAG3, SLC22A1, FGF10, KCNH2, R3HCC1, CAPN1, GABRA2, UBE2M, SMOC2, LTA, FMO3, SLC25A23, HTR1D, HTR1F, PRELP, GIT1, P2RY6, ADRB1, HHIPL1, STMN2, CEBPA, CARS2, ACSM1, ATMIN, SLC24A1, C1QTNF12, ENTPD8, CACNA1I, CAMKK1, HTR4, TM6SF2, COMP, CSNK2B, DMBT1, KLB, KDM6A, PROKR2, HPS4, ZSWIM4, IFT20, ELANE, KSR1, PCSK4, POSTN, OSBP2, LURAP1L, COL4A2, SLC22A8, SMTNL1, DNASE1L1, RAB8B, SERPINB9, SLC34A1, TFF1, RDH5, RIN1, BRAT1, BTD, FBXO2, TMC8, AOC3, NOXA1, TRIM56, ZNF219, PDZRN4, MYADML2, CACNG2, SLC7A1, PTPRZ1, PAPPA, PDZD7, KCNE4, ATP13A4, C6, CNPY3, CLIC5, CIMIP2B, DRC12, HAGHL, NACC1, UGT2B11, FMO2, SLC6A6, OSBP, PRR3, CCDC85B, OPRM1, SFRP5, MAPK12, EFCAB11, FLT1, TMEM82, P4HA2, CLMN, PRKCA, CABP1, SHARPIN, IRS1, SEMA6A, CCN5, ATP1A2, NDP, EFCC1, KRT23, DAG1, RBCK1, CLSTN1, CD96, SV2A, SOD3, PMEPA1, SLN, LGR6, CLDN19, CD5, IL13, SLCO4A1, GPIHBP1, GGT1, SLC4A1, RXRG, STX10, EGR4, LYPD8, CLDN18, SAXO4, CRIP3, RCAN2, KCNIP4, COPG2, APBB1, GCG, LBP, SLC4A3, CELA2A, DNAH9, PTPRM, OPCML, SSRP1, DDIT4L, PNCK, HTR1A, ORM1, CASP3, CD34, CFHR3, SLC5A5, NDUFA11, SLC25A34, CD22, ITGB7, ATR, MPO, ALDH1L1, APBB3, ZYX, IGFBP5, ALPI, IRF2, TUBB4A, GAS7, THYN1, SIX6, PDCD1, G6PD, HTT, TMT1B, MSC, SMPX, GC, EPOR, PARP10, DBNDD1, PTH1R, NRAP, F9, CLEC3B, LRRC25, NLRP6, TEKT3, CDKN2B, PARVB, PLD1, ADA2, CDHR2, PLD4, RFLNA, ADGRL3, GRK1, PRELID1, AHDC1, ZNF703, HAVCR1, IL1B, TCHP, DAB2, EDN2, ITGB4, MYO1F, TRIM47, APOC4, ZMYM6, LRP1, TNS4, ACKR1, DOCK6, CYP21A2, RCVRN, KLK1, MTMR9, SLC4A2, VIP, MYH14, MORN1, FPGS, TM4SF5, ACHE, CYBA, CYP1A1, NKD2, METTL15, CLEC3A, MXRA7, CD37, HAND1, RNPEPL1, RDH8, TBL1X, PTPRD, KLC2, TMEM171, PRF1, CCDC159, SELENOO, HSD17B14, SNCB, ANGPT4, SHH, FGFR4, HSP90AA1, PLOD1, KIF21B, TACR1, CHRNG, MTCH1, TNFRSF4, ARL3, PRMT1, KANK3, LIPF, PGC, ACP5, VPREB1, SLC35C1, FAM20A, NPBWR1, SLC10A2, OPALIN, DLX5, KIF12, GTF3C1, BCKDHA, ANG, BTNL9, FXYD7, TTPA, FAM3B, ECE1, HGFAC, SPP2, SOX10, CASKIN2, SLC6A19, ATOH1, LRIG1, TH, SSTR2, ECE2, RP1, PHACTR1, SLC35A2, ERCC2, COPZ2, STARD5, ABHD14A, DHRSX, AKR1B10, IREB2, HOXC6, IL22RA1, MYOD1, ACE2, CCDC134, TMEM140, LPO, BTC, MMP17, PNLIP, DTNA, CDK18, IGSF6, SIK2, CD7, CHRNB2, MMP15, CACNA1G, GEMIN8, API5, TMEM102, MYOT, TXNRD3, HTR2A, TBX3, TPP1, RBBP8NL, CACNA1E, AFF1, CNNM1, ATP1B4, KSR2, RNF185, PRRT3, PPP3CC, TNFRSF18, ALOX15B, CRP, NPPC, CACNB2, CACNB4, CSF2, PLXNA3, SLC67A1, DNAJB5, PACRG, MTG1, ITGA2B, PPIC, DLX3, WNK2, HCN4, JADE1, CARTPT, AVP, UHRF2, CTRB1, GPRC5B, TEAD2, MAML2, NPB, HCRTR1, FBXL12, TRNAU1AP, DUS1L, MEST, FOXL2, LRWD1, MYBPHL, TARP, FAM81B, TNMD, SLC18A3, TMEM45A, KLK4, CPAMD8, GYS2, TRANK1, ODF1, LZTS1, CCIN, CHAD, ENSA, RUFY1, TCN2, CNTN1, GNG7, SCARF2, SPAG7, RHPN1, C1QTNF1, CFP, PRMT9, SMG7, FCN1, ADRA1B, FCER2, VIPR1, SOBP, RAB3A, PDPR, TUBB1, L2HGDH, GPR137, TMEM216, TBX2, CRYGS, DENND1C, CHRM1, TGFB1, HABP2, SARDH, GDF6, ZNF623, SLC25A42, IMPDH1, EDNRB, PLEKHO1, MYLK2, PDC, ITGAM, PCYOX1L, SLC35H1, TNFSF8, IL4R, GYPC, EFNA5, ATN1, ALOX12B, HPN, SCFD2, COL26A1, CHRM4, COL4A3, LDLR, SLC2A2, FOXJ2, RELL2, IFITM5, RASGRP4, ARHGEF15, LAMA5, FOXP4, SELENON, AANAT, IL16, ZNF414, FAM181A, JMJD8, SEMA6B, CLCA2, BOK, KATNIP, PALM, PLXNA4, ME3, ZMYND12, TRPM2, RCC1, ACTR3B, ADGRG5, BEST1, STX1B, SNCG, CYP11B1, CBFA2T3, TMEM94, PLXNB3, FCHSD1, TLL2, OSR2, ERO1A, PPFIA3, GPR162, CSKMT, KCNJ8, CD2, IL17A, FSHR, ACTN2, MSMB, FAM78A, LAT, MYORG, MYOZ3, MAP1LC3C, MZF1, PSD, CKM, SEC16A, PICK1, ZNF385A, TNFSF10, AMBP, IGFALS, PTGDR2, GH1, PF4, SUSD4, CD86, CSF1, GRK4, BCL2, HOXA5, ANGPTL2, CCND1, NR5A1, PROKR1, OBSL1, DPP6, SHC2, NTN5, OXT, RECQL5, INS, ATP4A, FAM174B, MYL2, ZNF577, MYBPH, CELF3, PFKP, ADAMTSL2, IGF2, PTK2, C1QTNF6, SHKBP1, LTBP2, MTA2, TYRP1, EML3, PRPF3, SERPINB6, ITGAL, GATA1, GNA15, RHBDL1, AGMO, ARHGEF10, USP18, MT2A, HAS1, TLR9, SCN1B, LEMD2, CD28, SFXN5, ARHGEF40, SIVA1, CRISP2, UBXN11, SLC17A9, CYLC2, SIT1, CLXN, AKT2, YBX3, CELF6, CRMP1, MASP2, ASPDH, PTP4A3, PNPLA6, ASB12, HTR2B, FOXO4, RGS14, PDGFRB, UPK2, HP, MYO7B, MYOG, TOX2, PEAR1, TBKBP1, ST6GAL1, RSPO1, RAB38, TSPAN18, LTB4R, IGSF1, LRP5, RHCG, RCN3, CABP4, UFSP1, GIMAP5, INKA1, GSDMD, SECTM1, ELMOD3, CYP4F3, GCM1, CDKN1C, ZDHHC22, DSG1, CDH16, LDB3, ADRA2A, REN, SORBS2, COQ10A, COXFA4, LDHD, LSS, MAN2A2, PRKCG, INTS7, SORCS2, HPD, GMFG

Column: oncotarget-07-74120-s005.xlsx-Sheet1-Unnamed_5; oncotarget-07-74120-s006.xlsx-Sheet1-4_1; oncotarget-07-74120-s006.xlsx-Stage-Specific-Unnamed_57
Caption: 4 modules were significant to morula/blastocyst (Figure 2B, Supplementary Figure S1 and Supplementary Table S3-**S4**)
Genes (799): TAF3, CHST1, NUDT17, SLC25A21, MACROH2A2, HMOX1, SREBF1, VWA8, ABITRAM, IQCB1, FAM167A, C2CD4B, RANGRF, NEK4, ANGPT1, PTGR1, PLA2G6, SLC9A3, DNAJC22, FAS, MMP3, STAM, IL17RA, KLF6, PLP1, GPC1, ARRB1, FZR1, DAPP1, FAH, HSBP1, NCR1, INO80E, PIAS1, CENPE, SVIP, AIF1L, SLC44A2, MIER3, LGI1, ATP6V1B1, DNAJC10, NCKAP5L, KCTD3, PDZK1, COL4A1, GDPD2, IFI30, TMEM47, PKP3, PTHLH, SST, MYL6B, GPX1, SOX2, ZFP2, SLC6A20, SLC5A11, MBD5, GPLD1, RTP3, CPPED1, FHL1, TRAPPC9, PDLIM4, ARMC2, SCUBE2, NTPCR, QTRT1, TPD52, ATP6V0A4, RNASEK, SERPINB6, FAM174A, WDR75, PLA2G10, ASMT, RAC2, BANP, MYSM1, TSPAN31, SDC4, KCNK17, NECTIN2, TIGD3, MAP3K6, MAU2, RFWD3, STOM, CTSD, DNMT3B, BSDC1, LAMTOR3, GSTP1, IFNG, RNLS, IL6ST, ENPEP, TAF5, SERPINA5, SYN2, EEF2KMT, RIPOR3, BAG6, SELENOP, RNASET2, BBC3, CRYL1, POU5F1, RPS6KA1, MADD, RHEBL1, GALNT1, SMUG1, HRAS, CANX, AKIRIN2, FOS, ARRDC2, KIF13A, TSPAN15, CRIPTO, KDM4B, CAPZA2, WDR33, ALDH2, TBC1D12, TAGLN, RAMP3, RIPK2, NLRC5, TEAD3, LARGE2, ATP4B, KRT8, ITGAE, CYP19A1, LIMS2, FBXO6, EHF, RPS6KA3, ZFYVE1, CCDC120, DCPS, KIF20A, TRD, AKAP9, CYP2S1, CCNI, TP53BP1, DAZAP1, TRMT61B, DNMT3A, RAB25, CLPP, CALU, AGRN, NGEF, SHPK, FUT4, AIF1, LMF2, RASSF5, PDRG1, TNFSF13, CPQ, PWP2, MROH1, MAPK8IP2, SIGIRR, CLK3, KRT18, ATP6AP1, TGIF1, DCLK1, MTTP, TMEM165, MYL12A, IFT27, PCDH7, VDAC2, VSNL1, SLC25A39, PACSIN3, SPG11, VAT1, MINDY1, CCDC112, PHF10, SDR39U1, TFEB, STEAP3, SCAPER, SYNPO, ALB, CITED1, MNMIP1, CCHCR1, VGLL1, ABCD1, HNF4A, LRRC57, NFKBIB, MEF2D, S100A16, ENO1, ASPM, MCRIP2, NRF1, EIF2AK2, NFE2, VOPP1, GPATCH11, DPH3, CCDC150, SEL1L3, TRAF3, C9, PRSS8, TFPI, SNX8, CTSA, IQCC, GPA33, DIPK1C, GRTP1, PLCL1, LDB2, OLA1, BTBD10, GADD45B, CCL11, SPA17, PPT1, PPIG, PADI3, CAMK2D, ATG2B, CDH5, S100A14, MYH1, SH3BP2, ECI2, ACBD6, PON1, HS6ST1, MPV17, GM2A, ANKRD22, LYN, ISG15, SAP30L, EDN3, ARMCX1, ODF2L, SLC66A3, UBAP2, SERPINE2, TAX1BP3, SACK1H, UPP1, PTN, PLPP5, GRHL1, GRK5, EIF3A, ZNF555, GAS2L1, MAGED4B, NR2C1, DDX6, AGTRAP, NXPE3, RABEPK, CFAP53, MPV17L2, NAGA, GNPAT, GPX3, CWC22, SULT2A1, TMEM120A, ZFYVE21, NDUFAF7, CLEC14A, TBPL1, FAF2, TNNC1, PKN1, ATG10, SPSB1, SELL, MYBL2, B3GAT3, AURKA, MTARC2, PELI1, JPH4, RAD23B, NIPSNAP1, SPDL1, GOT2, GPR27, PDPN, C1D, FAM3A, LPCAT1, SLC39A11, PAPOLG, CAPN2, TNFRSF21, AP4S1, SYNGR3, IFT54, TMEM205, ZC2HC1A, CYB5R3, NAA40, HINT2, UNC45B, OCIAD1, CKS2, TMEM17, RAPSN, CHCHD10, TLN2, FADS3, MYADM, BAG3, TC2N, CLDN7, NR1H3, KRT15, INO80C, COQ6, USP33, JUP, TSPO, PPP2R5B, SDHA, FNIP1, POLD1, SLC1A3, POMC, ANKRD27, ENC1, EVL, UBE2R2, TAGLN2, NDUFA10, PRXL2B, FTO, UTP23, LIN7B, TPX2, D2HGDH, COL9A1, RALGAPA1, TMEM141, IPO11, LIPC, CTNS, SLC12A2, TMEM144, NAP1L5, ZNF777, MTFP1, SYNJ1, PPP1R2, EGFL8, NCAM1, ZNF513, GAREM2, CORO1A, CAMK2N2, BIN1, USP54, CACHD1, CSAD, CDCA8, UNC13D, DSP, TMEM54, ACOX1, MAVS, ADAMTS5, TFAP2A, TNS3, TIGD2, APLP2, PLAC8, ESCO1, CDC73, ABCB6, LSM1, CDH23, PFKL, SERPINH1, TRIM21, F2RL1, RDH10, TCF7L1, SDHC, CD38, GALK1, CROT, SLC25A30, KBTBD2, ZFR, CCNB1, ACSL6, GALM, IFITM1, COL4A6, CCDC28B, ATP2C1, ASAP1, TMEM132A, ASB13, CNPPD1, THG1L, ANKH, PRICKLE3, SETD1A, DBN1, PPP2R5C, MOCOS, IL23R, RNASEH2A, DBT, DACT1, ZCCHC12, FBLN2, ERBIN, NSRP1, KIF2A, MBP, FADS2, GCOM1, ARHGDIB, MITD1, PSME3, ALDH1L2, MYL6, ARHGDIG, SLC52A3, BFSP1, PSMB9, QPCT, ITGA5, SLC4A11, ALDH5A1, RAMP2, PLIN3, GUF1, CCL16, CREG2, SCMH1, ANXA8L1, ATF2, TDO2, CD59, CDK5RAP1, FBP1, DLG3, ARL6IP5, ZBTB4, TRPT1, TSPAN2, FBXO31, ERAL1, BIRC5, NIPSNAP3A, PECR, F8, HIF1A, ALDH4A1, SLC25A44, RCN1, ADGB, GCGR, ILK, DBNDD2, MT1E, CPT1B, ATP6V1F, HNRNPUL1, POC1A, RAB12, MRC2, CIITA, RNASE4, IFI35, AGTR2, IFRD1, RPE65, ARHGEF2, ATL2, HIVEP1, SH3BGRL3, NR2E3, RALGPS1, HSD3B1, GNL1, CLIC1, SAP130, SCP2, SLC37A1, KCNMB4, TBCCD1, RBM18, COPS7B, SPPL2B, CPEB1, ANTKMT, RBKS, TKFC, ITFG1, PDIA3, NT5C3A, ZNF568, NCAPG2, LINS1, FUT2, PPM1M, RNF170, GABRD, ARHGEF16, PLLP, MAGEL2, SLC16A2, USP37, SYCP3, THAP1, EML2, DISP1, MTMR11, SLC1A1, SLAIN2, PPP1R42, DCAF4, TAF1A, TTBK2, NOTCH4, INO80, TXNDC9, POLK, VAMP4, CEP57, SMARCD3, FOXP1, NOL3, PLAU, PEX19, LPAR6, LRRC46, ATAT1, AP2A2, CNIH4, DEDD, NAALAD2, SOX18, SEMA5B, SBF2, RNF135, WRN, MICALL2, IL2RB, GNG11, HNRNPLL, GLG1, PEX7, POLR1G, FAM234A, NDUFS2, ZRANB1, CCDC68, ARPP19, SNAPC2, VPS4A, SLC39A8, TARS1, PPP2R5A, NUDT10, RAB3GAP2, PCBD2, AUP1, FZD2, DDX5, KLHL8, ATP5PB, ABHD12, NPM1, ESAM, PCDHA13, SEMA6D, HOXC13, OMD, NFYB, LRRN2, LARP6, TUBGCP3, DPYS, MERTK, SPATS2L, MSL3, MSRA, TLE2, MYL7, ZNF783, EGLN1, SNX16, ABO, GFM1, ZBTB7C, DYRK2, PRSS22, HCFC2, FASN, NUFIP1, VCF1, LIN52, EVA1B, MCEE, CCNA2, RIN3, SERGEF, TMEM214, CBLC, ENO2, SMG8, DPEP1, POLB, ERGIC2, CCDC85C, COL18A1, B4GALT4, MAP3K20, DCAF15, DHRS9, CCL26, LPAR4, PMM2, LARGE1, WIPF1, CGREF1, ANKRD49, FBH1, ADAMTSL4, HOXA4, PIGT, HYCC2, LRRC4B, PGAP6, MID1, TOR1B, GPR153, SP100, CR2, TPPP, ATG3, SLC25A37, INPP5A, TTC13, FUT5, ITPR1, PLPP3, ARAP1, AGPAT4, CLDN4, CASD1, STMN3, ARPC1B, GTF2IRD1, NDRG2, PEMT, FZD4, EBP, PRKCZ, TCP11, UBL4A, NUDT18, MPI, ARMCX3, IFT52, ANGPTL3, FN1, EPPK1, MAPK6, CFAP57, RNF19A, SLC66A1, MLLT3, FYB1, RAB7B, C8A, SRBD1, ATP6V0B, SLC35G1, PRDX6, PTK2B, DDOST, CDC34, TRAPPC13, EGFR, HEBP2, ANXA13, AK1, LRP11, CNOT11, SUSD2, TIMP1, TRARG1, ERH, NSD3, MCCC1, DR1, MYH9, RMI2, CTLA4, KRT19, STRA6, CUL7, SPINT2, HIVEP2, PON3, SLC22A9, ERCC6L2, TYK2, LCK, HEYL, POMGNT1, GRIP2, GGNBP2, JAG2, CPXM1, SFTPB, B3GNT8, TBC1D31, SCRN2, ABL1, SHMT2, TCF12, PDCD7, CLIP2, IQSEC1, AGA, PEPD, WDR48, PON2, HSD17B8, IL2, YES1, ADCY4, MIPEP, ADAMDEC1, PNO1, B3GALT4, MOV10, LPAR2, PTGR3, DZIP1, STAG3, NDUFAF6, NEDD9, SACK1D, CLCN2, FZD10, RNF103, SRP14, ABHD2, GRAP, MASP1, GYS1, SEC22C, PRR14L, ESPL1, ATP5F1A, MAPKAPK5, PCTP, MEI1, HPS1, ERGIC3, MORN4, MIEN1, ALX1, BUB3, DZANK1, NUDT13, EBI3, ADGRF1, TKTL1, LYVE1, SLC6A15, CNIH1, SART3, WDR81, PRDM2, RNF2
